Source: Rummagene, which extracts columns of genes from supplementary tables. Genes are given as human symbols even where the study used another organism, and not in the table's order.

Genes (11): FABP5, ELOVL6, LPL, SCD, FABP3, ACACA, DGAT2, ME1, FABP4, FASN, B2M
Column: peerj-11-14556-s001.xlsx-Table_S3-Table_S3_The_sequence_of_primers
Caption: 12 h. Feed ingredients and nutrients composition of the experimental diet were provided in **Table S1**  Supplemental Tables  Click here for additional data file

Genes (13): ACACA, FABP5, ELOVL6, LPL, FABP4, ME1, DGAT2, FABP3, SCD, PPARG, B2M, CEBPB, FASN
Column: peerj-11-14556-s001.xlsx-Table_S4-Unnamed_1
Caption: 12 h. Feed ingredients and nutrients composition of the experimental diet were provided in **Table S1**  Supplemental Tables  Click here for additional data file

Paper: PMC9835692
